Source: Rummagene, which extracts columns of genes from supplementary tables. Genes are given as human symbols even where the study used another organism, and not in the table's order.

Genes (373): AATF, ABCA1, ABCF1, ACADSB, ACCSL, ACIN1, ACTL7A, ACTR3, ADAM9, ADAMTS5, AFDN, AHNAK, AHNAK2, ALDOA, AMOTL1, ANK3, ANKRD26, ANKS1A, ANXA11, ANXA2, ANXA5, AP2B1, APEX1, ARHGAP12, ARHGAP35, ARHGAP39, ARHGAP42, ARHGAP5, ARHGDIA, ARHGEF16, ARHGEF5, ASAP3, ATP1A1, ATP1B3, AXL, BAIAP2L1, BCAR1, BCAR3, BCR, BLOC1S3, BTRC, C9orf78, CANX, CAP1, CASC3, CASKIN2, CAV1, CAVIN1, CCAR2, CCDC43, CCDC88A, CEP170, CFL1, CHAMP1, CHD1, CHGB, CLDN1, CLIC1, CLMP, CLNS1A, CNOT12, COL17A1, CPSF2, CRAMP1, CRKL, CSF2RA, CSPG4, CTNNA1, CTNND1, CTR9, CTTN, DCAF13, DCBLD2, DDX21, DEK, DENND2B, DHX16, DKC1, DLG3, DNAJC1, DNAJC5, DOCK1, DOCK7, DPM1, DSC2, DSG2, DSG3, DSP, DSTN, DYNC2H1, EEF1B2, EEF1D, EGFR, EIF2S2, EIF3G, EIF5B, EMG1, EPHA2, EPHB2, EPHB3, EPHB4, EPRS1, EPS8, ERBB2, ERBIN, ERCC5, ERRFI1, ESYT1, EXOSC9, F5, FAT2, FBXL4, FER, FGFR3, FXR2, G3BP1, GAB1, GAB3, GAREM1, GIT1, GIT2, GKN1, GNAI2, GNAI3, GPATCH2, GPRC5C, H1-2, H1-3, H1-4, H1-5, H2AP, HDGF, HGS, HIPK3, HIRIP3, HMGA1, HNRNPA1, HNRNPC, HNRNPD, HNRNPU, HSP90AA1, HSP90B1, HSPA4, HSPA8, HSPD1, IFI16, IFITM3, IGF2R, IRS2, ITGB4, ITSN2, JPT1, KAT2A, KIAA1217, KIF15, KIRREL1, KIZ, KNL1, KPNA3, KRT14, KRT5, KRT7, KRT79, LARP1, LARP7, LDHA, LDHB, LDLR, LEO1, LRBA, LRP1B, LRRC47, LRRFIP1, LYN, MAP4, MAPK1, MAPK13, MAPK14, MBD2, MCCC2, MCM2, MDC1, MDN1, MET, MFAP1, MIER1, MKRN2, MPHOSPH8, MPRIP, MPZL1, MTDH, MYH10, MYH9, MYLK3, MYMK, NACA, NCAPG, NDRG1, NECTIN1, NEDD4L, NEDD9, NHERF1, NIPBL, NME1, NOLC1, NOP2, NOP56, NOP58, NPM1, NSUN2, NUCKS1, NUCLEOLIN, NUP98, ONECUT2, OSBP, OSBPL8, OSTF1, OTUD4, PA2G4, PAG1, PALS1, PARD3, PAXBP1, PCNP, PDAP1, PDCD4, PDLIM5, PEAK1, PECAM1, PGAM1, PGK1, PGRMC1, PGRMC2, PHF10, PIK3R1, PIK3R2, PKP2, PKP3, PKP4, PLEC, PLEKHA6, PLEKHG1, PLEKHN1, PLK1, PPAN, PPP2R3A, PRAG1, PRCC, PRDX6, PRKAR2A, PRKCD, PRMT9, PRP4K, PSIP1, PSMA3, PSMD2, PTK2, PTK2B, PTMA, PTPN11, PTPN6, PURB, PXN, PYGB, RAB11FIP1, RAB14, RAB7A, RAD50, RAPGEF3, RBM33, RBM39, RCOR1, RECQL, RIN1, ROBO1, ROCK2, RPL10A, RPL3, RPL5, RPS3, RPSA, RSL1D1, RTN4, S100A11, S100A14, S100A16, SACK1H, SCAMP3, SDC1, SDC4, SEC61B, SEMA4D, SF1, SF3A1, SF3B2, SGF29, SH3BP2, SHB, SHC1, SHMT1, SHROOM1, SIRPA, SLC38A2, SLC39A10, SLC39A6, SLC6A20, SLC6A8, SLITRK6, SMARCC1, SMARCC2, SNRNP70, SPATA13, SPNS2, SPTBN1, SRP14, SRRM1, SRRM2, SRSF11, STAT3, STRN, STX4, SUMO1, TACC2, TAGLN2, TCOF1, TFIP11, TGFB1I1, THOC5, THRAP3, THUMPD1, TJP1, TJP2, TKT, TMEM134, TMEM67, TMPO, TMX1, TNK2, TNRC6C, TNS1, TNS2, TNS3, TNS4, TOMM22, TOP2B, TOR1AIP1, TPI1, TRA2A, TRA2B, TRAPPC2L, TRIM16, TRIM28, TRIM29, TXNRD1, UBAP2L, USF3, USP6NL, UTP14A, UTP18, VIM, VPS51, VTA1, WAPL, WASL, WDR44, WDR55, WWP1, XPC, XRN2, YWHAZ, ZBTB4, ZC3H4, ZNF19
Column: elife-44597-fig3-data1.xlsx-Raw_phosphoproteomics-Gene_names
Caption: and Figure 3—figure supplement 1A. We identified 282 quantifiable phosphotyrosine sites on 185 proteins (**Figure 3—source data 1**)  Quantitative total and tyrosine phosphoproteomics.Spreadsheet of all raw Maxquant output files (raw) and Peruses-generated processed data (processed; requiring either 1 or two valid values) for the total and tyrosine phosphoproteomic experiments. p values were determined using a one-sample, two-sided t test performed with truncation by a Benjamini Hochberg FDR (threshold value 0.05; n = 3)

Genes (98): ACTR3, ADAM9, AFDN, AHNAK, ALDOA, ANKRD26, ANXA2, ARHGAP12, ARHGAP35, ARHGAP42, ARHGEF5, ATP1A1, ATP1B3, AXL, BCAR1, CCDC88A, CFL1, CLDN1, CLIC1, CLMP, CRKL, CTNND1, CTTN, DCBLD2, DENND2B, DLG3, DOCK1, DSP, EGFR, EMG1, EPHA2, ERBIN, ERRFI1, FER, GAB1, GAB3, GNAI2, GNAI3, GPRC5C, HIPK3, IFITM3, IRS2, ITGB4, ITSN2, KAT2A, KIAA1217, KIRREL1, LDHA, LRBA, MAPK14, MET, MIER1, MPRIP, MPZL1, NME1, PAG1, PALS1, PARD3, PEAK1, PGK1, PIK3R1, PIK3R2, PKP2, PKP3, PLEC, PLEKHA6, PLEKHG1, PRAG1, PRDX6, PRKCD, PRP4K, PTK2, PTK2B, PTPN11, PTPN6, PXN, PYGB, RIN1, ROBO1, RPL10A, RPL3, S100A11, S100A14, SHB, SHC1, SIRPA, SLC39A10, SNRNP70, SRP14, STAT3, TAGLN2, TJP2, TKT, TNK2, TNS2, TNS3, TNS4, VTA1
Column: elife-44597-fig3-data1.xlsx-Processed_phosphoprote_2_valid-Gene_names

Genes (157): ACTR3, ADAM9, AFDN, AHNAK, ALDOA, AMOTL1, ANKRD26, ANKS1A, ANXA11, ANXA2, ANXA5, AP2B1, APEX1, ARHGAP12, ARHGAP35, ARHGAP39, ARHGAP42, ARHGAP5, ARHGDIA, ARHGEF5, ATP1A1, ATP1B3, AXL, BCAR1, BCAR3, CAV1, CCDC88A, CFL1, CHGB, CLDN1, CLIC1, CLMP, CRKL, CTNND1, CTTN, DCBLD2, DENND2B, DLG3, DOCK1, DSC2, DSG2, DSG3, DSP, DYNC2H1, EGFR, EMG1, EPHA2, EPHB3, EPHB4, EPS8, ERBIN, ERRFI1, ESYT1, FER, GAB1, GAB3, GAREM1, GIT1, GNAI2, GNAI3, GPRC5C, HGS, HIPK3, HSPA8, HSPD1, IFITM3, IRS2, ITGB4, ITSN2, KAT2A, KIAA1217, KIRREL1, LDHA, LDHB, LRBA, LRP1B, LYN, MAPK1, MAPK13, MAPK14, MET, MIER1, MPRIP, MPZL1, NECTIN1, NEDD9, NME1, PAG1, PALS1, PARD3, PDCD4, PDLIM5, PEAK1, PECAM1, PGAM1, PGK1, PIK3R1, PIK3R2, PKP2, PKP3, PKP4, PLEC, PLEKHA6, PLEKHG1, PLEKHN1, PRAG1, PRDX6, PRKCD, PRP4K, PTK2, PTK2B, PTPN11, PTPN6, PXN, PYGB, RAB14, RAB7A, RIN1, ROBO1, RPL10A, RPL3, S100A11, S100A14, S100A16, SCAMP3, SDC1, SEMA4D, SHB, SHC1, SHMT1, SIRPA, SLC38A2, SLC39A10, SLC39A6, SLC6A8, SNRNP70, SRP14, STAT3, STX4, TAGLN2, TGFB1I1, TJP1, TJP2, TKT, TMEM67, TNK2, TNS1, TNS2, TNS3, TNS4, TRAPPC2L, TRIM29, TXNRD1, VIM, VTA1, WASL, YWHAZ
Column: elife-44597-fig3-data1.xlsx-Processed_phosphoprote_1_valid-Gene_names

Genes (1385): AARS1, AATF, ABCD3, ABCF1, ABCF2, ABLIM3, ACAA2, ACACA, ACACB, ACAP1, ACAT1, ACSL1, ACTB, ACTG1, ACTL6A, ACTN1, ACTN4, ACTR2, ACTR3, ACTR5, ADAMTSL4, ADD1, ADNP, ADRM1, ADSS2, AFDN, AFF1, AFF4, AFG3L2, AGFG1, AGK, AHCTF1, AHNAK, AHNAK2, AIFM1, AIMP1, AIMP2, AK2, AKAP13, AKAP17A, AKAP8, AKAP8L, AKAP9, AKR1A1, ALB, ALDH3A2, ALDOA, ALDOC, ANKHD1, ANKRD11, ANPEP, ANXA1, AP1B1, AP1G1, AP1M1, AP2A1, AP2A2, AP2B1, AP2M1, AP2S1, AP3B1, AP3D1, AP3S1, APOA1, APOOL, APP, ARCN1, ARGLU1, ARHGAP23, ARHGDIA, ARHGEF10, ARHGEF2, ARID2, ARL6IP4, ARMCX5, ARPC1A, ARPC1B, ARPC2, ARPC3, ARPC4, ARPC5, ARPC5L, ARRB2, ASH1L, ASPH, ATAD3A, ATAD3B, ATAD5, ATIC, ATP1A1, ATP2A2, ATP5F1A, ATP5F1B, ATP5F1C, ATP5MF, ATP5MG, ATP5MK, ATP5PO, ATRX, ATXN2L, ATXN7, ATXN7L3, AURKAIP1, BACC1, BAG2, BAG3, BAIAP2, BAZ1A, BBX, BCAS2, BCLAF1, BDH1, BICRA, BLM, BLMH, BLVRB, BMI1, BMP2K, BOP1, BPTF, BRD7, BRD9, BRI3BP, BRIX1, BSG, BST2, BTBD10, BUB3, BUD13, BYSL, C11orf98, C18orf21, C19orf33, C1QBP, C1orf35, C2CD2, C5, C6, C8A, C8B, C8G, C9, CAAP1, CACTIN, CAD, CALD1, CALML3, CALML5, CALU, CAP1, CAPN1, CAPN2, CAPNS1, CAPRIN1, CAPZA1, CAPZA2, CAPZB, CARD6, CARM1, CAV1, CAV2, CAVIN1, CAVIN2, CAVIN3, CBR1, CBX1, CBX3, CBX4, CBX8, CCDC47, CCDC59, CCDC86, CCN1, CCN2, CCNK, CCNL1, CCSER2, CCT2, CCT3, CCT4, CCT6A, CCT8, CD109, CD2BP2, CD59, CDC27, CDC42, CDC42BPA, CDC5L, CDH13, CDH2, CDK11A, CDK11B, CDK13, CDK17, CDK5RAP2, CDK9, CDSN, CEBPD, CEBPZ, CENPV, CEP131, CEP170, CEP170B, CEP350, CEP43, CEPT1, CFAP20, CFAP410, CFL1, CHCHD1, CHCHD3, CHD3, CHD4, CHD5, CHD6, CHD9, CHERP, CIRSR, CISD3, CKAP4, CKB, CLIC1, CLINT1, CLTB, CNIH4, CNOT12, CNP, COL17A1, COL1A1, COL5A2, COPA, COPB1, COPS3, COQ8A, COQ8B, CORO1C, COTL1, COX20, COXFA4, CPSF1, CPSF2, CPSF3, CPSF4, CPT1A, CPVL, CRIP2, CROCC, CS, CSNK1A1, CSNK1D, CSNK1E, CSRP1, CSTA, CTSB, CTTN, CTU1, CWC25, CWF19L2, CXXC1, CYC1, DAB2IP, DARS1, DAXX, DCD, DDAH1, DDB1, DDX1, DDX10, DDX17, DDX18, DDX23, DDX24, DDX27, DDX28, DDX41, DDX46, DDX5, DDX52, DDX54, DDX55, DDX56, DDX6, DDX60, DDX60L, DEK, DERL2, DHCR7, DHX15, DHX37, DIDO1, DIMT1, DKC1, DLG5, DNAH8, DNAJA1, DNAJA2, DNAJA3, DNAJB11, DNAJB6, DNAJC10, DNAJC16, DNAJC21, DNAJC9, DNTTIP1, DNTTIP2, DOCK7, DPM1, DPY30, DPYSL2, DRG1, DSC1, DSG1, DSG2, DSG3, DSP, DST, DTWD2, DUSP11, DYNC1H1, DYNC2I1, DYNLL1, DYNLL2, EBNA1BP2, EBP, ECH1, EEF1D, EEF1E1, EEF1G, EEF2, EEFSEC, EFTUD2, EHMT2, EIF1, EIF2B1, EIF2B2, EIF2B3, EIF2B4, EIF2B5, EIF2S1, EIF2S2, EIF3D, EIF3M, EIF4A3, EIF4H, EIF5B, EIF6, ELAVL1, ELFN2, ELL, ELL2, ELOA, ELOB, ELOC, ELP3, EMD, ENO1, ENO2, ENO3, ENY2, EPRS1, ERCC3, ERCC6, ERH, ERLIN1, ERLIN2, ESF1, ESYT2, EWSR1, EXD2, EXOC1, EXOC2, EXOC3, EXOC4, EZR, F2, FAF2, FAM111A, FAM120A, FAM120C, FAM193A, FAM76A, FAM76B, FARP1, FARP2, FARSA, FASN, FASTKD5, FAU, FBL, FBLL1, FBLN5, FBXO45, FECH, FHL1, FHL2, FIP1L1, FIZ1, FKBP1A, FLG, FLG2, FLNA, FLNB, FMOD, FMR1, FN1, FOXP2, FRG1, FSCN1, FSIP2, FSTL1, FTSJ3, FUS, FXR1, G3BP1, G3BP2, GAPDH, GAR1, GATAD2A, GATAD2B, GCDH, GCN1, GEMIN2, GLO1, GLUL, GLYR1, GNB1, GNB3, GNG12, GNL2, GNL3, GNL3L, GNPAT, GPAM, GPATCH1, GPATCH4, GPATCH8, GPI, GRN, GRPEL1, GSN, GSTO1, GSTP1, GTF2H1, GTF2H3, GTF2H4, GTF2H5, GTF2I, GTPBP4, GTPBP6, GULP1, H1-0, H1-1, H1-10, H1-2, H1-3, H1-4, H1-5, H4C1, HACD3, HADHA, HADHB, HAX1, HBA1, HCFC1, HDAC1, HDAC2, HDLBP, HECTD4, HELZ, HERC2, HIGD1A, HMGA1, HMGB2, HMGXB4, HNRNPA0, HNRNPA2B1, HNRNPA3, HNRNPD, HNRNPDL, HNRNPF, HNRNPH1, HNRNPH2, HNRNPH3, HNRNPK, HNRNPM, HNRNPU, HNRNPUL1, HOOK2, HOXA5, HP1BP3, HRNR, HSBP1, HSD17B10, HSD17B12, HSP90AA1, HSP90AB1, HSP90B1, HSPA4, HSPA5, HSPA8, HSPA9, HSPB1, HSPD1, HTRA1, IARS1, IFI16, IGF2BP2, IGF2BP3, IGFBP2, IGFBP5, ILF3, ILK, IMMT, IMP3, IMP4, INAVA, INO80, INO80C, INTS6, IPO5, IPO9, IQGAP1, IQSEC1, ITGA6, ITGB1, ITGB4, JPH1, JPH2, JUP, KANK2, KARS1, KAT2A, KCMF1, KEAP1, KHDRBS1, KIAA1217, KIF14, KIF23, KIF2A, KMT2A, KNOP1, KPLCE, KPNA2, KPNB1, KPRP, KRT1, KRT10, KRT13, KRT14, KRT15, KRT16, KRT17, KRT18, KRT19, KRT2, KRT3, KRT36, KRT4, KRT5, KRT6A, KRT6B, KRT6C, KRT7, KRT72, KRT77, KRT78, KRT79, KRT8, KRT80, KRT85, KRT9, KTN1, LAMA3, LAMB1, LAMB3, LAMC1, LAMC2, LARP1, LARS1, LAS1L, LASP1, LBR, LDHA, LDHB, LGALS1, LGALS3, LGALS3BP, LGALS7, LIMS1, LLPH, LMNA, LMNB1, LMO7, LOX, LRMDA, LRPPRC, LRRC59, LSM5, LTN1, LTV1, LUC7L, LUC7L2, LUC7L3, LUZP1, LYAR, MACF1, MACO1, MACROH2A1, MAGOHB, MAGT1, MAP3K20, MAP3K3, MAP4, MAP4K4, MAP7, MAP7D1, MAP7D3, MAPKAP1, MAPKBP1, MARK2, MARK3, MAST2, MATR3, MBD2, MBNL1, MCCC1, MCCC2, MCM3AP, MCM7, MDH1, MDH2, MED1, MED14, MED19, MED20, METTL13, MFAP1, MGST1, MGST3, MICOS13, MIDEAS, MIF, MINK1, MKRN2, MLF2, MLLT1, MLLT10, MLLT11, MMS19, MOGS, MOV10, MPHOSPH10, MPHOSPH8, MPRIP, MRPL14, MRPL15, MRPL22, MRPL30, MRPL41, MRPL48, MRPS12, MRPS15, MRPS21, MRPS34, MSH6, MSL1, MSL2, MSN, MT-CO2, MT1F, MTA1, MTA2, MTCH1, MTCL1, MTCL2, MTDH, MTFR1L, MTMR1, MTO1, MTPAP, MTREX, MTUS1, MVP, MYBBP1A, MYCBP2, MYH10, MYH14, MYH9, MYL6, MYL6B, MYO1B, MYO1C, MYO1D, MYO1E, MYO5A, MYO5C, MYO6, MYO9A, MYO9B, NACA, NASP, NAT10, NAV1, NAV2, NBR1, NCAN, NDE1, NDUFA11, NDUFA9, NDUFB4, NDUFS1, NEDD8, NEK1, NEMF, NFX1, NFXL1, NGDN, NHP2, NHSL3, NIFK, NKTR, NNMT, NOB1, NOC3L, NOC4L, NOL10, NOL12, NOL9, NOM1, NONO, NOP14, NOP16, NOP53, NOP56, NOP58, NOP9, NPAT, NPM1, NPM3, NRDE2, NSD2, NSD3, NT5E, NTPCR, NUCLEOLIN, NUFIP1, NUFIP2, NUMA1, NUMB, NUP153, NUP205, NUP214, NUP62, NUP88, NUP98, OCIAD2, OSBPL8, OTUB1, OTUD4, OXA1L, P4HA1, P4HA2, P4HB, PABPC1, PABPC4, PAICS, PAK1IP1, PAN3, PARD3, PARK7, PARL, PARP1, PBRM1, PC, PCBP1, PCCA, PCCB, PCK2, PCLO, PCM1, PCNA, PDE7A, PDHB, PDIA3, PDIA5, PDIA6, PDLIM1, PDLIM5, PDLIM7, PDS5B, PDZD11, PEA15, PEBP1, PELP1, PES1, PFKFB1, PFKP, PFN1, PGAM5, PGD, PGK1, PHC2, PHC3, PHF10, PHF3, PHF6, PHF8, PHGDH, PHLDB2, PKM, PKP1, PKP2, PKP3, PKP4, PLCD3, PLD1, PLEC, PLEKHA5, PLEKHA6, PLG, PLRG1, PML, PNPLA6, POF1B, POLDIP3, POLR1E, POLR1G, POLR2B, POM121, POM121C, POP1, POP4, PPHLN1, PPIA, PPIB, PPIG, PPIL3, PPIL4, PPP1CA, PPP1CB, PPP1R12A, PPP1R13B, PPP1R13L, PPP6C, PPT1, PPTC7, PRDX1, PRDX2, PRDX4, PRDX5, PRDX6, PRKAR1A, PRKAR2A, PRKDC, PRMT5, PRP4K, PRPF19, PRPF3, PRPF31, PRPF38A, PRPF38B, PRPF4, PRPF40A, PRPF6, PRPF8, PRR11, PRRC2B, PRRC2C, PSMA3, PSMA4, PSMC2, PSMD11, PSMD4, PSMD5, PTDSS1, PTGES, PTMA, PTPMT1, PTPN13, PTPN14, PTPN3, PTPRK, PTPRT, PTPRU, PUF60, PYGB, PYGL, QPCTL, RAB34, RABL6, RACGAP1, RAE1, RALGAPA1, RALGAPB, RAN, RARS1, RASAL2, RBBP4, RBBP5, RBBP6, RBBP7, RBFA, RBM14, RBM17, RBM22, RBM25, RBM39, RBM5, RBM8A, RBMX2, RCN1, RCN2, RDX, RECQL, RER1, RFC1, RFC2, RFC3, RFC4, RFC5, RGL2, RHBDF2, RICTOR, RIF1, RING1, RIOK1, RIOK2, RIOX1, RMP64, RNASEL, RNF213, RNF214, RNF7, RNGTT, RNPS1, RP9, RPL10, RPL10A, RPL11, RPL12, RPL13, RPL14, RPL15, RPL17, RPL18, RPL18A, RPL19, RPL21, RPL22, RPL22L1, RPL23, RPL23A, RPL24, RPL26, RPL26L1, RPL27, RPL27A, RPL28, RPL29, RPL3, RPL30, RPL31, RPL32, RPL34, RPL35, RPL35A, RPL36, RPL36A, RPL36AL, RPL37, RPL37A, RPL38, RPL4, RPL5, RPL6, RPL7, RPL7A, RPL7L1, RPL8, RPL9, RPLP1, RPLP2, RPN1, RPN2, RPP30, RPP38, RPP40, RPS10, RPS11, RPS12, RPS13, RPS14, RPS15, RPS15A, RPS16, RPS17, RPS18, RPS19, RPS19BP1, RPS2, RPS20, RPS21, RPS23, RPS24, RPS25, RPS27, RPS27L, RPS28, RPS29, RPS3, RPS3A, RPS5, RPS6, RPS7, RPS8, RPS9, RPSA, RRBP1, RRP1, RRP12, RRP1B, RSBN1, RSBN1L, RSL1D1, RSL24D1, RTCB, RTRAF, RUVBL1, RUVBL2, S100A11, S100A14, S100A16, S100A6, S100A8, S100A9, SACK1A, SACK1B, SACK1F, SACK1H, SAMM50, SAP30BP, SART1, SAV1, SBF1, SBF2, SCAF1, SCFD1, SDAD1, SDCBP, SEC13, SEC16A, SEC61A1, SEC61B, SECISBP2, SENP1, SENP3, SERBP1, SERPINB12, SERPINB5, SERPINC1, SERPINF1, SERPINH1, SF3A1, SF3B1, SF3B2, SF3B3, SF3B4, SF3B5, SFN, SFPQ, SFRP1, SFSWAP, SFXN3, SFXN4, SGF29, SGO2, SGPL1, SH3RF2, SHROOM3, SIN3A, SINHCAF, SIPA1L2, SKP1, SLAIN2, SLC16A1, SLC16A3, SLC16A7, SLC25A1, SLC25A10, SLC25A11, SLC25A12, SLC25A13, SLC25A19, SLC25A22, SLC25A3, SLC25A4, SLC25A40, SLC25A5, SLC25A6, SLC2A1, SLC35E1, SLC3A2, SLC7A5, SLIT2, SLTM, SLU7, SLX9, SMARCA2, SMARCA4, SMARCA5, SMARCB1, SMARCC1, SMARCC2, SMARCD2, SMARCE1, SMN1, SMTN, SNAP23, SNAPIN, SND1, SNIP1, SNRNP200, SNRNP40, SNRPA1, SNRPD2, SNRPD3, SNRPE, SNRPF, SNTB2, SNU13, SNW1, SON, SP110, SPARC, SPATS2L, SPICE1, SPTAN1, SPTY2D1, SQOR, SREK1, SREK1IP1, SRP14, SRP68, SRP72, SRP9, SRPK1, SRPK2, SRRM1, SRRM2, SRSF11, SSR3, SSR4, SSRP1, STEEP1, STIP1, STOM, STON2, STT3B, SUPT16H, SUPT20H, SUPT3H, SUPT7L, SURF4, SURF6, SVIL, SYNCRIP, TADA1, TADA2B, TADA3, TAF10, TAF15, TAF2, TAF4, TAF5, TAF5L, TAF6, TAF6L, TAF8, TAGLN, TAGLN2, TALDO1, TARDBP, TASOR, TASOR2, TBL1XR1, TBL2, TBX2, TCERG1, TCOF1, TCP1, TECR, TEX10, TFAM, TFB2M, TFG, TFPI, TGFBI, THAP4, THBS1, THOC1, THOC2, THOC5, THRAP3, TIMM13, TIMM21, TIMM50, TIMMDC1, TIMP2, TIMP3, TJP2, TK1, TKT, TLN2, TMCO1, TMEM126A, TMEM165, TMEM33, TMEM43, TMOD2, TMOD3, TMPO, TMSB10, TMSB4X, TMT1A, TMTC3, TNC, TNPO3, TNRC6A, TNRC6B, TNS4, TOMM20, TOMM22, TOMM7, TOP1, TOPORS, TOR1AIP1, TOR1AIP2, TPI1, TPM1, TPM3, TPM4, TPR, TPT1, TRAF2, TRAF4, TRAFD1, TRAM1, TRAP1, TRERF1, TRIM25, TRIM28, TRIM29, TRIM33, TRIM8, TRIP12, TRIP6, TRMT10C, TRMT61B, TRPS1, TRRAP, TSLIG3A, TSPO, TSR1, TSR3, TTC3, TUBA1B, TUBA1C, TUBA4A, TUBAL3, TUBB, TUBB2A, TUBB2B, TUBB3, TUBB4A, TUBB4B, TUBB6, TUBB8, TUBGCP2, TUBGCP3, TUBGCP4, TUBGCP6, TUFM, TUSC3, TWF1, TXN, TXNRD1, U2AF2, U2SURP, UBA1, UBA52, UBAC2, UBAP2, UBAP2L, UBTF, UCHL1, UFL1, UFM1, UIMC1, UNC45A, UPF1, UPF2, UPF3B, UQCC5, UQCR10, UQCRC2, UQCRQ, USP14, USP16, USP43, USP54, UTP20, UTP3, VARS1, VCL, VCP, VDAC1, VDAC2, VEZF1, VIM, VKORC1, VPS8, VRK2, VTN, VWA8, WBP11, WDR1, WDR18, WDR33, WDR77, WIZ, XPC, XPO1, XPOT, XRCC5, XRCC6, YBX1, YBX3, YIPF5, YLPM1, YME1L1, YTHDF2, YWHAB, YWHAE, YWHAG, YWHAH, YWHAQ, YWHAZ, ZBED6, ZBTB1, ZBTB21, ZBTB41, ZBTB7A, ZC2HC1A, ZC3H15, ZC3H18, ZC3H8, ZC3HAV1, ZCCHC17, ZCCHC4, ZFC3H1, ZFP37, ZFP64, ZKSCAN1, ZKSCAN4, ZKSCAN8, ZMYM4, ZNF106, ZNF148, ZNF219, ZNF281, ZNF316, ZNF451, ZNF462, ZNF467, ZNF512, ZNF512B, ZNF593, ZNF598, ZNF608, ZNF609, ZNF638, ZNF706, ZNF740, ZNF800
Column: elife-44597-fig2-data1.xlsx-Raw_MCF10A_WT_vs_Beads-Gene_names
Caption: >2 fold enriched (p<0.05; n = 4) on the wildtype PTPRK-ICD (Figure 2B and **Figure 2—source data 1**)  Raw and processed PTPRK interactome proteomic data.Spreadsheet of all raw Maxquant output files (raw) and Peruses-generated processed data (processed) for the PTPRK pull down proteomic experiments). p values were determined using a two-sample, two-sided t test performed with truncation by a permutation-based FDR (threshold value 0.05; n ≥ 3)

Genes (1166): AATF, ABCD3, ABCF1, ABCF2, ABLIM3, ACAA2, ACADVL, ACAP1, ACAT1, ACSL1, ACTB, ACTBL2, ACTG1, ACTL6A, ACTN1, ACTN4, ACTR2, ACTR3, ADAMTSL4, ADNP, AFDN, AFF1, AFF4, AFG3L2, AGFG1, AGK, AHCTF1, AHNAK, AHNAK2, AIFM1, AKAP13, AKAP17A, AKAP8, AKAP8L, AKAP9, ALB, ALDH3A2, ALDOA, ANKHD1, ANKRD11, ANPEP, AP1G1, AP2A1, AP2A2, AP2B1, AP2M1, AP2S1, AP3D1, AP3S1, APOA1, APOD, APOOL, APP, ARCN1, ARGLU1, ARHGAP23, ARHGDIA, ARHGEF2, ARL6IP4, ARMCX5, ARPC1A, ARPC1B, ARPC2, ARPC3, ARPC4, ARPC5, ARPC5L, ARRB2, ASPH, ATAD3A, ATAD3B, ATAD5, ATP5F1A, ATP5F1B, ATP5F1C, ATP5MF, ATP5MG, ATP5MK, ATP5PD, ATP5PO, ATRX, ATXN2L, ATXN7, ATXN7L3, BACC1, BAG2, BAG3, BAIAP2, BBX, BCAS2, BCLAF1, BDH1, BLM, BLMH, BMI1, BMP2K, BPTF, BRI3BP, BRIX1, BUD13, C11orf98, C19orf47, C1QBP, C1orf35, C2CD2, C5, C6, C8A, C8B, C8G, C9, CAAP1, CACTIN, CAD, CALD1, CALML3, CALML5, CALU, CAND1, CAPN1, CAPN2, CAPRIN1, CAPZA1, CAPZA2, CAPZB, CARD6, CARM1, CAV1, CAV2, CAVIN1, CAVIN2, CAVIN3, CBX1, CBX3, CBX4, CBX8, CCDC47, CCDC59, CCDC88A, CCN1, CCNL1, CCNT1, CCSER2, CCT2, CCT3, CCT4, CD109, CD59, CDC42, CDC42BPA, CDC5L, CDH13, CDK17, CDK5RAP2, CDK9, CDSN, CEBPZ, CENPV, CEP131, CEP170, CEP170B, CEP350, CEP43, CEPT1, CFAP410, CFL1, CHCHD1, CHCHD3, CHD4, CHD6, CHD9, CHERP, CHTF8, CIRSR, CISD3, CKAP4, CKB, CLINT1, CNIH4, CNOT12, CNP, COG3, COIL, COL17A1, COL1A2, COPA, COPB1, COQ8A, COQ8B, COXFA4, CPSF1, CPSF2, CPSF3, CPSF4, CPT1A, CRIP2, CROCC, CSNK1A1, CSNK1D, CSNK1E, CSRP1, CSTA, CTNND1, CTSB, CTTN, CTU1, CWC25, CWF19L2, CXXC1, CYC1, DAB2IP, DAPK3, DAXX, DCD, DDAH1, DDB1, DDX1, DDX17, DDX18, DDX23, DDX28, DDX41, DDX46, DDX5, DDX52, DDX54, DDX55, DDX56, DDX6, DDX60, DDX60L, DEK, DERL2, DGKE, DHCR7, DHX15, DHX37, DIDO1, DKC1, DLG5, DNAH8, DNAJA1, DNAJA2, DNAJA3, DNAJB11, DNAJB6, DNAJC10, DNAJC11, DNAJC16, DNAJC21, DNTTIP1, DOCK7, DPM1, DPY30, DPYSL2, DRG1, DSC1, DSG1, DSG2, DSG3, DSP, DST, DTWD2, DUSP11, DYNC1H1, DYNC2I1, DYNLL1, DYNLL2, EEF1E1, EEF1G, EEF2, EFTUD2, EHMT2, EIF2B4, EIF2S1, EIF2S2, EIF4A3, EIF5B, EIF6, ELL, ELOA, ELOB, ELOC, ELP3, EMD, ENO1, ENO3, ENY2, EPB41L4B, EPRS1, ERCC3, ERCC6, ERH, ERLIN1, ERLIN2, ESF1, EWSR1, EXD2, EXOC1, EXOC2, EXOC4, F2, FAF2, FAM120A, FAM120C, FAM193A, FAM76A, FAM76B, FARP1, FARP2, FARSA, FASN, FASTKD5, FAU, FBXO45, FHL1, FHL2, FIP1L1, FIZ1, FLG, FLG2, FLII, FLNA, FLNB, FMOD, FMR1, FN1, FOXP2, FRG1, FRMD6, FSCN1, FSIP2, FSTL1, FTSJ3, FUS, FXR1, FXR2, G3BP1, G3BP2, GAPDH, GAR1, GATAD2B, GCDH, GCN1, GIGYF2, GLUL, GNB1, GNG12, GNL2, GNL3, GNL3L, GOLGA2, GPATCH4, GPATCH8, GSTP1, GTF2H1, GTF2H3, GTF2H4, GTF2I, GTPBP4, GTPBP6, H1-0, H1-1, H1-10, H1-2, H1-3, H1-4, H1-5, H4C1, HACD3, HADHA, HADHB, HAX1, HDAC1, HDAC2, HELZ, HERC2, HIGD1A, HNRNPA2B1, HNRNPD, HNRNPDL, HNRNPF, HNRNPH1, HNRNPH2, HNRNPK, HNRNPM, HNRNPU, HNRNPUL1, HOOK2, HOXA5, HP1BP3, HRNR, HSBP1, HSD17B12, HSP90AA1, HSP90AB1, HSPA5, HSPA8, HSPA9, HSPB1, HSPD1, HTRA1, IARS1, IFI16, IGF2BP2, IGF2BP3, IGFBP2, IGFBP5, ILF3, ILK, IMMT, IMP3, IMP4, INAVA, INTS6, IPO5, IPO9, IQGAP1, IQSEC1, ITGA6, ITGB4, ITIH2, JUP, KANK2, KAT2A, KCMF1, KEAP1, KHDRBS1, KIAA1217, KIF13B, KIF14, KIF23, KIF2A, KMT2A, KNOP1, KPLCE, KPNB1, KPRP, KRT1, KRT10, KRT13, KRT14, KRT15, KRT16, KRT17, KRT18, KRT19, KRT2, KRT3, KRT36, KRT4, KRT5, KRT6A, KRT6B, KRT6C, KRT7, KRT72, KRT77, KRT78, KRT79, KRT8, KRT85, KRT9, KTN1, LAMA3, LAMB1, LAMB3, LAMC1, LAMC2, LARP1, LARP4, LAS1L, LASP1, LBR, LDHA, LDHB, LGALS1, LGALS3, LGALS3BP, LIMS1, LLPH, LMNA, LMNB1, LMO7, LOX, LRCH3, LRPPRC, LRRC59, LTV1, LUC7L, LUC7L2, LUC7L3, LUZP1, LYAR, MACF1, MACROH2A1, MAGOHB, MAGT1, MAP3K20, MAP3K3, MAP4K4, MAP7, MAP7D1, MAP7D3, MAPKAP1, MAPKBP1, MARK2, MARK3, MAST2, MAST3, MAST4, MATR3, MCM3AP, MCM7, MED19, MGA, MGST1, MGST3, MICOS13, MIDEAS, MIF, MINK1, MKRN2, MLF2, MLLT1, MMS19, MOGS, MOV10, MPHOSPH10, MPHOSPH8, MPRIP, MRPL14, MRPL15, MRPL16, MRPL22, MRPL24, MRPL30, MRPL40, MRPL41, MRPS12, MRPS15, MRPS21, MRPS34, MSH6, MSL1, MSN, MT-CO2, MT1F, MTA2, MTCH1, MTCL1, MTCL2, MTDH, MTFR1L, MTMR1, MTO1, MTREX, MTUS1, MYBBP1A, MYCBP2, MYH10, MYH14, MYH9, MYL6, MYL6B, MYO1B, MYO1C, MYO1D, MYO1E, MYO5A, MYO5C, MYO6, MYO9A, MYO9B, NAT10, NAV1, NAV2, NBR1, NDE1, NDUFA10, NDUFA11, NDUFA9, NDUFB4, NDUFS1, NDUFS5, NEK1, NFX1, NFXL1, NGDN, NHSL3, NIFK, NKTR, NMT1, NOB1, NOC3L, NOC4L, NOL12, NOL9, NOM1, NONO, NOP14, NOP16, NOP53, NOP56, NOP58, NOP9, NPM1, NR3C1, NRDE2, NT5E, NTPCR, NUCLEOLIN, NUFIP1, NUFIP2, NUMA1, NUMB, NUP153, NUP205, NUP214, NUP62, NUP88, NUP98, OCIAD2, OSBPL8, OTUD4, OXA1L, P4HA1, P4HA2, P4HB, PABPC1, PABPC4, PAICS, PAK1IP1, PAK6, PAM16, PAN3, PARD3, PARD6G, PARL, PARP1, PARVA, PBRM1, PC, PCBP1, PCID2, PCK2, PCM1, PDE4DIP, PDE7A, PDIA3, PDLIM5, PDLIM7, PDS5B, PDZD11, PEA15, PEBP1, PELP1, PES1, PFKFB1, PFKP, PFN1, PGAM5, PHB2, PHC2, PHC3, PHF6, PHF8, PHGDH, PHLDB2, PIP, PKM, PKP2, PKP3, PKP4, PLCD3, PLEC, PLEKHA5, PLEKHA6, PLG, PML, PNPLA6, POLD1, POLDIP3, POLR1G, POM121, POM121C, PPHLN1, PPIA, PPIB, PPIG, PPIL1, PPIL3, PPP1CA, PPP1R12A, PPP1R13L, PPP6C, PPT1, PPTC7, PRDX1, PRDX4, PRDX6, PREX2, PRKAR1A, PRKAR2A, PRKCI, PRKDC, PRMT1, PRMT5, PRP4K, PRPF19, PRPF3, PRPF38A, PRPF38B, PRPF4, PRPF6, PRPF8, PRRC2B, PRRC2C, PSMD5, PTDSS1, PTGES, PTK2B, PTPMT1, PTPN13, PTPN14, PTPN3, PTPRK, PTPRT, PUF60, QPCTL, RAB34, RABEP2, RABL6, RACGAP1, RAE1, RAI14, RALGAPA1, RALGAPB, RAN, RARS1, RARS2, RASAL2, RAVER1, RBBP4, RBBP5, RBBP6, RBBP7, RBFA, RBM14, RBM15, RBM15B, RBM17, RBM22, RBM27, RBM39, RBM8A, RBMX2, RBX1, RCN1, RCN2, RECQL, RER1, RFC1, RFC2, RFC3, RFC4, RFC5, RGL2, RHBDF2, RICTOR, RING1, RIOK1, RIOX1, RNASEL, RNF2, RNF213, RP9, RPL10, RPL10A, RPL11, RPL12, RPL13, RPL14, RPL15, RPL17, RPL18, RPL18A, RPL19, RPL21, RPL22, RPL22L1, RPL23, RPL23A, RPL24, RPL26, RPL27, RPL27A, RPL28, RPL29, RPL3, RPL30, RPL31, RPL32, RPL34, RPL35, RPL35A, RPL36, RPL36A, RPL36AL, RPL37, RPL37A, RPL38, RPL4, RPL5, RPL6, RPL7, RPL7A, RPL8, RPL9, RPLP1, RPLP2, RPN1, RPN2, RPP30, RPP38, RPS10, RPS11, RPS12, RPS13, RPS14, RPS15, RPS15A, RPS16, RPS17, RPS18, RPS19, RPS19BP1, RPS2, RPS20, RPS23, RPS24, RPS25, RPS27, RPS27L, RPS28, RPS29, RPS3, RPS3A, RPS5, RPS6, RPS7, RPS8, RPS9, RPSA, RRBP1, RRP1, RRP12, RRP1B, RSBN1, RSBN1L, RSL1D1, RSL24D1, RTCB, RTKN, RTRAF, RUVBL1, RUVBL2, S100A14, S100A16, SACK1A, SACK1B, SACK1F, SACK1H, SAMM50, SAP30BP, SART1, SAV1, SBF1, SBF2, SCAF1, SDAD1, SEC13, SEC16A, SEC61A1, SEC61B, SENP1, SERBP1, SERPINB12, SERPINC1, SERPINH1, SETD5, SETX, SF1, SF3B1, SF3B2, SF3B3, SF3B4, SF3B6, SFN, SFPQ, SFRP1, SFXN3, SFXN4, SGF29, SGO2, SGPL1, SH3RF2, SHROOM3, SINHCAF, SKP1, SLAIN2, SLC16A1, SLC16A3, SLC16A7, SLC1A5, SLC25A1, SLC25A10, SLC25A11, SLC25A12, SLC25A13, SLC25A19, SLC25A22, SLC25A3, SLC25A4, SLC25A40, SLC25A5, SLC25A6, SLC2A1, SLC35E1, SLC3A2, SLC7A5, SLIT2, SLTM, SLU7, SLX9, SMARCA4, SMARCA5, SMARCC1, SMARCD2, SMN1, SMTN, SMYD3, SNAP23, SNAPIN, SNRNP200, SNRNP40, SNRPD1, SNRPD2, SNRPD3, SNRPE, SNTB2, SNU13, SNW1, SON, SOS1, SP1, SPARC, SPRYD3, SPTAN1, SQOR, SREK1, SREK1IP1, SRP14, SRP68, SRP72, SRP9, SRRM1, SRRM2, SRSF11, SSBP1, SSR3, SSR4, STEEP1, STK3, STOM, STON2, STT3B, SUB1, SUGT1, SULT4A1, SUPT20H, SUPT3H, SUPT7L, SURF4, SURF6, SVIL, TADA1, TADA2B, TADA3, TAF10, TAF15, TAF2, TAF5L, TAF6L, TAGLN, TAGLN2, TARDBP, TASOR, TASOR2, TBL1XR1, TBL2, TBX2, TCERG1, TCOF1, TCP1, TEC, TECR, TEX10, TFAM, TFB2M, TFG, TFPI, TGFBI, THOC2, THRAP3, TIMM13, TIMM50, TIMMDC1, TIMP3, TJP2, TK1, TKT, TLN2, TMCO1, TMEM126A, TMEM165, TMEM33, TMOD3, TMPO, TMSB10, TMSB4X, TMT1A, TNC, TNRC6B, TNS4, TOLLIP, TOMM20, TOMM22, TOMM7, TOP1, TOPORS, TOR1AIP1, TOR1AIP2, TPI1, TPM1, TPM3, TPM4, TRAF2, TRAF4, TRAFD1, TRERF1, TRIM25, TRIM28, TRIM29, TRIM56, TRIM8, TRIP12, TRIP6, TRMT10C, TRMT61B, TRPS1, TRRAP, TSLIG3A, TSPO, TSR1, TTC3, TUBA1B, TUBA1C, TUBA4A, TUBAL3, TUBB, TUBB3, TUBB4A, TUBB4B, TUBB6, TUBB8, TUBGCP2, TUBGCP3, TUBGCP4, TUBGCP6, TUFM, TWF1, TXN, TXNIP, TYK2, U2AF2, U2SURP, UBA52, UBAC2, UBAP2, UBAP2L, UNC45A, UPF1, UPF2, UPF3B, UQCC5, UQCR10, UQCRC2, UQCRQ, USP43, USP54, UTP20, UTP3, VCL, VDAC1, VDAC2, VEZF1, VIM, VPS8, VRK2, VTN, VWA8, WDR33, WDR77, WIZ, XPO1, XPOT, XRCC6, XRN2, YBX1, YBX3, YIPF5, YLPM1, YME1L1, YTHDF2, YWHAB, YWHAE, YWHAG, YWHAH, YWHAQ, YWHAZ, ZBED6, ZBTB1, ZBTB21, ZBTB7A, ZC2HC1A, ZC3H15, ZC3H18, ZC3H8, ZC3HAV1, ZCCHC17, ZFC3H1, ZFP64, ZKSCAN1, ZKSCAN4, ZKSCAN8, ZMYM4, ZMYND8, ZNF106, ZNF148, ZNF219, ZNF281, ZNF316, ZNF462, ZNF467, ZNF512, ZNF512B, ZNF574, ZNF593, ZNF598, ZNF609, ZNF629, ZNF638, ZNF706, ZNF740, ZNF800
Column: elife-44597-fig2-data1.xlsx-Raw_MCF10A_C1089S_vs_WT-Gene_names

Paper: PMC6440744 (part 1 of 4)
